Source: Rummagene, which extracts columns of genes from supplementary tables. Genes are given as human symbols even where the study used another organism, and not in the table's order.

Genes (11): COQ7, DNPH1, EEF1AKMT1, EEF1AKMT2, METAP2, MOCS2, MT-ATP6, MT-ND6, MTAP, PISD, PPY
Column: 12864_2017_3890_MOESM10_ESM.xlsx-AF10A-Gene_names
Caption: The number of orthologous pairs found between T. californica and C. milli was 7,**10**  Cross-Annotated T. californica Transcripts Present in C. milli Not Present in H. sapiens. (XLSX 269 kb)

Paper: PMC5557070
